Gene lists read by software from the paper's tables and supplementary files (Rummagene). Names were converted to human gene symbols, whatever the organism studied; row order is not kept.

Genes (10): ATP5PF F10 F11 F12 F2 F3 F5 F7 F8 F9
Column: 41598_2024_Article_84931.nxml-Table_7-ID

Paper: PMC12227679
